Paper: PMC12406085
Gene lists read by software from the paper's tables and supplementary files (Rummagene). Names were converted to human gene symbols, whatever the organism studied; row order is not kept.

Column: RDA-60-e70083.nxml-TABLE_1-Associated_gene_s
Genes (6): ADAMTS3 CHRNB1 MYBPC1 NHLRC2 PIGH SLC12A1
